Paper: PMC8578291
Source: Rummagene, which extracts columns of genes from supplementary tables. Genes are given as human symbols even where the study used another organism, and not in the table's order.

Column: 41598_2021_Article_1450.nxml--Primer_name
Caption: AccuTarget miRNA mimics for hsa-miRNA-23a, hsa-miRNA-3942, hsa-miRNA-75**1**  Primer list for quantitative real-time polymerase chain reactionVEGF-AReverseVEGF-BVEGF-CVEGFR1VEGFR2NRP1NRP2PECAM1Tie2FN1ACTA2GAPDH
Genes (8): GAPDH, PECAM1, NRP1, KDR, FN1, NRP2, FLT1, ACTA2
